Paper: PMC8299662
Gene lists read by software from the paper's tables and supplementary files (Rummagene). Names were converted to human gene symbols, whatever the organism studied; row order is not kept.

Column: 12885_2021_8462_MOESM3_ESM.xlsx-Table_S3-Unnamed_1
Caption: them, 932 upregulated genes and 810 downregulated genes were identified (Figure S2A and Table **S3**)  Additional file 3
Genes (1469): NACA2, BLZF1, PRSS53, KCNG4, KIF9, KANSL1L, TCAF2, PCDHB4, HAUS2, EPAS1, SIRPB2, TNFRSF18, TADA2A, ANKRD37, CST4, SDHAF1, NSF, PPP4R3C, PPIP5K1, FAM135A, CCNJL, REDIC1, PACSIN2, NETO1, CFAP144, FAM107B, KLC3, CFAP70, NLGN2, ODAD3, C16orf90, CCDC74A, GGT6, PIK3C3, SPPL2B, TTC16, TSPOAP1, ADH1C, PTGFRN, THSD4, ZFR2, YEATS2, NDUFB9, SLC15A2, E2F7, TMPRSS2, ATP8B2, MICALL1, FOXI2, INMT, FGFR1, FCGRT, USP45, NSMCE3, ZNF615, JHY, NKX2-1, HOXA10, MAK16, PCDHGA10, CYSTM1, AMIGO1, CRIP1, HUS1B, CENPV, GRAMD2A, PRKCZ, ATP5F1D, ZFTA, CFAP45, SPRR2E, PARD6A, TMT1A, TMTC2, CCL13, AKAP7, MGAT5, NOL9, TP63, TMPO, RPL22L1, CCPG1, ANKMY1, POMC, MARVELD3, SSH2, BDP1, MLPH, HNMT, DTWD2, UNG, GOLT1B, SLC75A1, UBL3, ACTL6A, NNT, RAB3IL1, SPRR2A, SLC22A3, LIMK2, CELA2A, PRSS48, PLA2G5, ZNF727, COL9A2, TSGA10, CAPS, UGP2, MS4A10, ZNF467, WARS1, CPSF4L, SLC6A20, DAZ3, NPL, HTT, PIGX, KAT2B, HEMK2, TSPAN8, MTMR11, RAET1L, DEFB130A, UBE2E3, LDLRAP1, CHMP4C, MXD1, VWA5B1, DLC1, KCNK5, PKIB, TCP1, MALT1, PLA2G10, LIPG, IL17RD, GSTA4, TRIM29, SCD5, HAS3, FBXL3, PI3, FILIP1L, ARHGDIB, SPATA7, TMPRSS4, SAPCD2, MIX23, PEG3, LY6G5C, TAF1D, CYP2D7, CASP6, HMGCL, RECQL4, THSD7A, RPS4Y2, CAPN12, KIF14, LCLAT1, TSPAN11, LRRK1, HMMR, APLP2, TMEM255A, CLMB, RGN, PROX2, YWHAE, RBM34, RABIF, ROR1, P2RY10, SIX1, IL1RN, HNRNPUL1, TMEM158, TMEM44, MYO5A, SIGMAR1, TLE2, DDX17, PPP1R3C, TBX1, CCL3L1, CCNG1, PRKAG2, SCN3A, BMPR1B, ST7L, STK26, TPR, RNF121, WDR12, IDO1, ZNF792, TPGS2, TMEM178A, UBA7, ARMC5, PABPC3, MFHAS1, PMCH, FCSK, KCTD1, SCGB3A1, SPC24, PNRC2, CPB2, MRPL19, TXNIP, TSPAN18, PCYOX1L, MCM4, RAB17, BMP7, OOSP2, TMEM106A, TYMS, UTP15, KIF2C, GSDMD, SNRPN, CCNDBP1, CYP4F11, CEP152, RASSF6, COL4A6, SH3TC2, TTC8, HLA-DPA1, PBXIP1, FYTTD1, CNGA1, CRIP2, PHC2, PPP2R5D, CACNA2D2, DNAH6, SYNGR1, GLCCI1, MBD3L2, NINJ2, ZXDC, INTS13, FIGNL2, SLC26A6, EZR, CCL1, GJA1, GRXCR1, YWHAG, MFSD6, RAB27B, MRPS30, UPP2, CABYR, VRK2, CNGA3, TM9SF1, CFAP141, ROPN1L, GPD1L, OLFML3, CLDND2, DNAH2, FOXM1, PIK3AP1, RARB, CYP2F1, C1orf116, TIMELESS, RBBP9, SCIN, SON, WFDC9, MMUT, UCK2, IQCK, ACSL5, EFHC1, ISCA2, HYKK, HNRNPC, ATP8A1, UBN2, ANXA5, SMAD6, YEATS4, KATNBL1, C19orf44, H4C2, CDX1, ELOVL5, PTGS1, TMEM45B, OSBPL8, REL, FBXO3, NFKBIB, SCN7A, RFX6, GNAL, EAF1, CLCNKA, FGF18, IL1A, PLAAT4, TACC1, CLIC4, TMEM125, AP2B1, FKBP8, PRAMEF11, C9orf40, CPOX, SAMD11, ADAMTS20, CACNA1D, MZB1, INPP5J, HLA-B, SLC45A2, IL11, MMP24, TIMP3, FUT6, ZNF257, TNFRSF14, FOXK2, P4HTM, CER1, GBP3, BEND5, HERC6, REG3A, IFIT1, PTGR3, SLC60A1, VPS26A, DMAC2L, ZNF557, DNM1L, ELOVL6, TLE3, RBBP7, RTN4, HAS2, OASL, NIPBL, TSC22D2, EPHA3, ATP6V1G2, GBA3, BOLA2, VEPH1, WDR93, CERCAM, MXD4, ATP11B, SLCO1A2, PRR12, TBC1D32, MBIP, ZFP64, SHFL, KLF5, SLC35E1, CALHM1, PRLH, NAE1, SEZ6, DBI, COL5A2, HAT1, MAP1A, NPAT, ERC1, SLC7A2, MAST4, VHL, ZNF286A, HLA-DRA, FST, PRAM1, ADAM12, DAAM2, SYTL2, CCNH, IGHMBP2, RNASEH2B, DRICH1, TMEM263, TGS1, MLXIPL, TUBB3, SLAMF6, GSAP, CTSF, OBI1, LCE1C, LASP1NB, CHAT, AMZ1, UGT8, PLAGL1, QPRT, RBBP8, CAPSL, GALNT1, UQCRB, CA4, OIP5, AGFG1, PRR27, CSTPP1, CAPN8, ANPEP, RBMS3, HJURP, SLC9A7, LSP1, SLCO2A1, PAX6, DYDC1, ZMYND12, GALM, NAA50, CHST9, PSMB9, DCAF6, PELI2, SORBS2, GJA3, C10orf67, EPHB6, TUBA3D, CCDC190, WNT7A, FZD4, RAE1, JMY, PFAS, ZNF224, VSTM2L, SCARF2, KLRC3, DENND6B, MYH11, STAP1, SPRR2F, SCRT1, SHROOM3, DHX36, NSL1, CLEC12A, ZSWIM3, LTBR, ARSB, STRIP2, FNDC9, KCNMB3, MDP1, CLN5, KLF3, RIMS3, ST3GAL5, CLDN9, ZC2HC1C, CFAP77, PARD6G, CALHM5, TSPAN1, GUCA2A, CDCA4, TSR3, SLC13A3, CMKLR2, TARS1, IFT43, UBE2L6, HBA2, LBR, CENPA, OR6Y1, KIF11, AZIN1, CFAP58, PSENEN, TENM3, KLK12, KRT24, PRRG2, C6orf52, DSG3, MAP6D1, DLEU7, SPRR2D, CINP, IL18R1, MROH5, SFTA2, FOXE1, HLA-DMA, AZIN2, ASRGL1, RPS7, CD300LF, DOHH, MCFD2, CARNMT1, SIPA1, HTRA4, PARD3, C16orf54, TICRR, PRR5-ARHGAP8, DNAAF3, ARRB1, NRXN2, SLC35E2B, GABRQ, LY6H, RASEF, SLC6A8, S100A6, HSPA4L, VPS50, DAAM1, TMEM161A, POF1B, CFAP91, ADI1, HAL, UTS2B, SLC7A5, DSEL, RGPD3, PPIB, PPP1R14D, CDC5L, PLEKHS1, ACTR3, SLC25A45, DNAH7, TMEM63A, OAS2, ZNF211, IFNE, SS18, LCE1E, PERP, CASP7, HMGA1, PCDHB9, CLEC5A, PARP6, ZNF37A, CRYBG2, TIMM8A, POSTN, ZNF396, DYNLRB2, CXCL12, DNAJC12, CKLF, CENPW, SERTM1, DAPK2, RANBP1, RSPH4A, MAMDC4, RGS14, NTRK2, ATL1, ODAD2, WFDC1, PCDHB16, PNCK, CTBP2, ADNP, MCHR1, CRTAM, SREK1, RAP1GAP2, TCEAL7, SCFD2, CAMSAP3, MYL1, SSTR2, GLRX, DRC2, RRS1, ALG13, ZMYM2, SYTL3, SH2D4A, PNKD, CEP78, TRIL, SLC26A5, ACSF3, HBB, PKHD1L1, POLR3GL, LRRC37B, PKMYT1, DSC2, POLR2J2, NEK11, PPFIA1, HECA, BEX5, RGS3, NANOGNB, GOLGA7, VMO1, ADAMTS14, LAD1, PLA2R1, DEFA1B, KRT5, TMEM204, SUMO2, HBA1, GLIPR2, ULBP1, RPL29, KCNS3, USP18, PYGL, NDFIP1, ALDH3B1, STK40, SMO, PITX1, ENKUR, STRAP, SDR39U1, OVCH2, PLXNA2, SPAG17, TRAM2, PHLDB1, SKA3, ZNF671, WFDC5, PURG, AQP11, GFRA2, DEFB106A, ODF2L, METTL4, NTS, KNDC1, CTLA4, TRAT1, POLR2J3, PCNA, TMEM205, ZNF669, IFI27, GPR135, ZC2HC1A, IL6ST, FOXP1, SPRED2, RNF19A, PPDPFL, OGFOD3, HS3ST1, JUP, ANKAR, ST8SIA4, CBL, GSTA3, PSG9, RIPPLY3, ABHD17B, NBPF9, CARMIL1, FHOD1, MAGEC1, CPSF6, RELN, BTN3A2, SFRP2, CES4A, ECT2, TREX2, ZSCAN2, LST1, C6orf62, PLK1, EYS, ASPRV1, CMPK1, ECRG4, GOLT1A, LHX3, RGS22, CIMAP3, FBLN2, AMPH, AGER, TRPC1, FCGBP, TCN1, COL1A1, PRDM2, FAM107A, BLOC1S5, KCNA5, WSB2, ACTR3B, TACC3, MGAT4C, MFSD6L, COL7A1, SMIM8, TEX11, PSMD9, CRYBG3, VAMP5, TXNDC9, CALML4, CD300C, EGR3, UPK3BL1, ACSL6, TAF1B, CRMP1, SIK2, AKR1B10, NCBP2, MIMS2, HLA-C, AADACL2, TUBA4A, WWP2, HSD17B13, FUT4, NRP1, NCALD, SMPDL3B, TAF1C, TMEM232, LRRC57, USP6NL, CCR9, OPA1, TFF3, ZNF283, KLHL24, APOD, SRSF10, ARHGEF37, TEAD4, CKMT1A, ARMCX2, BTG3, CAMTA1, FNIP1, GP9, SLF2, P2RX2, SLC44A4, UIMC1, RAET1G, ZNF774, NME5, NDC80, RBPMS, CYP26A1, ANKLE1, HEBP2, MAP1LC3B2, FAM117B, RRN3, EML6, ODF1, C19orf12, GFER, HOXB4, PSAT1, LRRC25, LYPD6B, CELSR1, SLFNL1, ERMAP, HCAR3, PLIN2, GPER1, RNPC3, RFC5, ERGIC2, SPC25, GTF2H1, NMU, CIMIP2C, PRAMEF22, BTBD18, DYNC2I1, PCSK9, PTGES3, ZNF626, MBTD1, CES2, DNASE2B, FAM174B, CALCRL, PIK3CA, ECE2, CBY1, LMAN2, SGSM1, CDC42BPA, P2RY14, OGN, MRPL48, MIEF2, ZNF860, AKAP12, IGLL1, FAM229B, SYNE2, MTF1, FAXC, VEGFA, ATP2B1, EIF1AX, PA2G4, RPUSD1, OPN1MW2, MFAP2, MOXD1, B9D2, RNASE6, BEND7, IER3IP1, MBNL3, TMEM50B, DNAH3, ARHGAP42, PLP1, MYF5, ASGR1, GPNMB, TFDP1, VPS41, TEX10, FJX1, PKIA, BEND4, NME7, SELENBP1, SF3B6, PRR11, DDHD2, HOXB5, TSC22D3, ILDR1, IL16, C11orf52, CPQ, ADGRE5, NUS1, ZC3HAV1L, KRT72, UQCRH, CALCOCO2, SHMT2, PDZRN3, NPAS3, SIRPD, CAMKK1, ALDH1B1, CADPS2, SEC14L3, ARHGAP31, BLM, PKDCC, MIGA1, USP8, FGF9, LARP4, AFTPH, GPBP1, WDR74, COL3A1, FBXO45, IFT122, VSTM2A, DNAH10, TSLIG3A, PPP2R3A, PLA2G2D, NBPF10, LCE3D, INSM1, HACD4, IQCJ, CAMK1G, PKP1, MINDY2, DENND6A, FGFBP1, BEX4, FBXL18, SBDS, IDO2, STAT1, IFI6, NMD3, RASSF9, EXO1, BPIFA1, STUM, AGAP4, ST6GAL1, DTL, CDK12, HLA-F, IL5, HIF3A, KRTAP10-10, FSCN1, KLRG2, NUDT15, LEP, SKAP1, NSUN7, FAM181B, MBOAT2, EPB41L2, CDKN1B, NFE2, SPTSSA, ADAMTSL5, TGM2, COA1, PLA2G4C, MYC, DCD, ZNF641, SLITRK4, VAV3, CCN4, NUDT4B, ICA1, DERL3, METTL21A, NECTIN3, SCAF11, SYAP1, PRRG4, GRAP, SPA17, APEX2, HPCAL1, SLC12A1, RNF115, PWP2, GTF2H2C_2, CAPN13, NUDT11, NWD1, BCAS1, RPN2, CYRIB, PTPN2, SSBP2, TRIM68, IFT54, KIF23, GSTM1, PRDM1, APOL2, KCNIP4, RNF144B, RETSAT, HIPK1, ULBP2, PELI3, CAPN5, DHRS2, NICN1, KIAA1328, MCM2, TFPI, OR6C68, RPLP1, FABP5, TBC1D3F, COPS2, CDCA5, ERAP2, IGIP, TENT5D, NEFH, FOSL2, MIA2, FBP1, ASPG, TRAPPC2, ARHGEF16, PINX1, NKD2, BICD2, OTOR, PUDP, SAA1, EXOSC10, CFC1B, MBD4, KRT6A, MSMB, RPL14, LIAT1, AASS, PON3, CTSW, ZBTB7B, CEACAM6, AMY1A, GNAO1, RPL36, ZBTB42, CLDN8, PRR15L, ASCC2, CCND3, MYCT1, ISCA1, LGALS9B, SMTN, EXOSC2, FAM13A, HSF1, FERMT3, CCNL1, THY1, NCAPD3, WDTC1, CFAP206, CLEC9A, TMEM175, KRTAP4-12, ANKRD34C, SNAPC1, NIPAL2, UHRF1, FAM227A, PYY, ANAPC7, RBMXL3, MIS18A, DSTN, C1orf50, FEN1, DMRTC1, KRTAP24-1, RAD54B, PCDHAC2, H2AX, TRIM55, FBXO22, GOSR2, CAP2, PCGF3, GJB2, DPCD, PHIP, CARMIL3, REPS2, GLB1L, HLA-DRB4, POPDC2, MCM8, VAMP8, INPP5B, PRB3, SST, CD28, CGN, EMB, TRAK2, IRF6, NDST4, PHAX, FH, HPGD, FYB2, PRKCI, GGH, DCUN1D5, DDX11, SCAPER, ANG, PRSS8, XRCC2, MBLAC1, INF2, NFAT5, SPATA6, GLIPR1, APPL1, SPACA5B, PRY, RCC1, HFE, MTCL2, ARPC3, TGFA, TRAPPC6B, KBTBD7, CD79A, SPAST, PER3, ZFP91, VPS13D, C1orf210, FBXO15, CSRP2, CNNM2, C1R, SLC37A1, FGG, TEX30, GPRIN2, ADGRF5, CTSV, KCNJ1, TRIOBP, ZNF483, ATF4, TCF3, CFAP96, MYO5C, TSPAN13, PICK1, RERE, DCLRE1C, NUDT16, TEKT1, PIPOX, TMEM80, C22orf23, ICA1L, KDM3A, CAMP, SMOC1, H1-8, PRAMEF19, STXBP5L, CFAP36, AGR2, ATP5MC2, ACOD1, C9orf152, PARM1, CD164, EIF3M, CDH26, SPAG6, NOP56, PTGER3, CAMK2D, TRMT2A, PRICKLE1, CCR2, ARSD, SCAMP5, PPP2R5C, CHORDC1, NDUFAF7, TCERG1, RPL9, PKP2, LIMCH1, CHST7, FARP2, HOXB8, P3H3, SYBU, GRIK2, SAMD9L, LAIR1, F3, FGGY, FAT4, MTURN, KCNIP2, DNALI1, CD300LG, HECW2, TRPM7, FNDC3A, ACAP2, B4GAT1, N4BP2L2, HNRNPU, DLK2, GNG4, DGKB, LDHB, MDGA1, FRAT1, RRAS, UFSP1, ESCO1, CYP4B1, SPRR1A, OAF, DAW1, SAPCD1, EBF1, HLA-DRB3, CFAP65, TMEM253, HNF1B, MB, MRPS12, APOBEC3G, ANKRD50, PRC1, HDLBP, LTF, RAPGEFL1, ESR1, SH3BP1, DHX58, CGNL1, NME1, MCU, NAP1L1, TRIM24, EPB41L4B, PARP9, ASAP2, FAM216B, ACOT2, TMEM156, C17orf75, SFPQ, NFE2L2, BORA, SSX2, INTS8, CLBA1, RIPK3, BPIFB1, TMEM231, CDS1, C9orf72, CHN2, GPR87, KRTAP4-2, MYO3B, LRRC8E, TTK, DNAAF11, SGTA, DACT2, FSCN2, OR52E2, FREM1, EPOP, NKPD1, SUSD4, TRIM22, TROAP, SLC30A4, SLC4A4, XK, CYP4F3, RPL7, TAAR1, TMEM91, FAAH, SMARCA5, HIGD1A, SMAP2, CDRT15L2, TUBB2B, DAO, SLC6A4, RAP1GAP, SMOX, HLTF, BRI3BP, WNT5B, CRTC2, POU3F2, DORIP1, HPS1, GPA33, TMEM79, LRRC26, BMP2K, COL1A2, MRRF, PTGES2, SINHCAF, TMEM45A, FKBP14, EPB41L5, FBXW2, PGM2, CCNE1, FGA, DSG4, RRH, S100A4, CEP85L, ZIK1, ZNF223, TSPY8, RAP1B, MGAT4B, DCUN1D2, MLH3, MRPL30, ROBO1, SMN2, ENTREP1, SLC4A5, NUSAP1, PIP5K1B, ARK2C, CNBP, MOG, CFAP119, CLGN, ZNF653, STX1B, SPRR1B, HAO1, DUSP18, SLC22A4, ZNG1F, SRC, HMGB2, TMEM86B, XAF1, MORC1, KNOP1, IRF7, ZNF596, JAKMIP2, SLC9A2, TLE6, XKR8, PARP10, FAM133B, TMOD1, SULT1A2, PNMA1, NECAB1, IL33R, EDEM3, ABCC3, NPTN, STMND1, PIM2, TOB1, AKT3, HIGD2B, CHST11, CCDC89, FMO3, TCEAL2, GNA13, SPAG8, C10orf105, STMN2, MBOAT1, LHFPL3, KCNQ1, SPIRE2, TMEM106B, MUC16, KIAA0319L, NUP50, TAOK1, ZBTB44, TFAP2C, SNTB1, DST, CD164L2, DEFB105B, JAKMIP3, REC8, CSF2RA, ANKRD44, OGDHL, CFH, SERPINE2, OPA3, RP2, SIL1, TRPM4, MTBP, OSR1, GSTA5, USP32, TAF4B, SLC71A1, FBXL13, IFFO2, LAMB1, OTULINL, RHOU, PRR35, CLEC4A, PCDHB5, MPV17L, MACF1, NPSR1, CDH3, PTMA, ZNF534, ALOX15B, PROM1, WDR55, ALG10, LNP1, PABPC1, MAPKAPK5, CFAP95, RORA, CRYM, MCM9, ZNF485, MROH7, BNIP1, WDR25, MAGED2, BEX1, SH2D6, SLC34A2, SPIN2B, CIMAP1B, OR10H1, BSCL2, PLAC9, PLEKHG7, SLBP, SLC8A1, PITPNC1, RPS28, DOC2A, FCGR3A, GAD1, SPAG1, BATF2, C18orf32, GTF3C4, HLA-DPB1, VAPB, RPL23, CLDN3, DNAJB12, USP49, SULF2, FGF2, SMC4, CISH, PTGR2

Column: 12885_2021_8462_MOESM7_ESM.xlsx-GSEA_GO-Unnamed_1
Caption: divided into 2 groups, which consisted in cellular component and biological process groups (Table **S7**)  Additional file 7
Genes (128): LNX2, CYBRD1, KIAA0040, DUSP1, SYNM, ABLIM1, BTG2, PDGFB, MOCS1, ZBTB4, SRRM4, FGF2, KCTD12, AKAP13, SCUBE2, TLR4, EPB41L5, PRX, EPB41L2, C14orf132, STARD13, NFASC, MFNG, SPOCK2, ABI3BP, GAB2, CAB39L, PMP22, DOK7, ALS2CL, TIMP3, SLIT3, MFAP4, IL11RA, SLC24A3, GFRA1, CLIC5, LIMS2, GPRIN2, CECR2, AQP1, CTF1, HYAL1, MCC, CRYM, SMAD6, PSAPL1, ATP1B2, AFF3, CALCOCO1, MAGI3, SLC39A8, SHANK2, PPP1R12B, CELF2, SOX6, PCYOX1, SOX7, PRIMA1, PTCH1, CFD, RCAN1, CCND2, NEBL, CSRNP1, FZD4, HSD17B13, MS4A7, ALPL, PTPRB, EMP2, NDRG2, HSPB6, VAMP2, PFKFB2, EPHB6, SYNPO2, FLRT3, GGA2, TACC1, ALDH3B1, PCSK2, NEDD4L, SLC47A1, GRIA1, PXMP4, RYR2, VTN, TTC28, MAGI1, RBMS2, TLL1, MAOA, MGLL, MTMR10, THBD, PNPLA7, ABCA10, ADH1B, NCKAP1L, LIMD1, ARC, GPD1L, GPRC5A, TNFRSF19, SNX30, PLIN5, EML1, UNC13B, SECISBP2L, FAM13C, PEAR1, ID3, TSLP, C5, TGFBR3, TSPAN12, IL7R, PRICKLE2, RAB17, ARAP3, TPK1, TSC22D3, SLA, ENG, APH1B, THRB, AGPAT4

Column: 12885_2021_8462_MOESM6_ESM.xlsx-Table_S6-Unnamed_1
Caption: log2FC = − 1.13, P < 1.70 × 10− 4, Table S1 and Table **S6**  Additional file 6
Genes (157): ENG, BTG2, ADH1B, ABLIM1, MAGI3, TTC28, KNDC1, SPOCK2, FLRT3, AQP1, NEBL, OTULINL, CECR2, TACC1, ATP1B2, TIMP3, UBL3, ATP8A1, MAOA, FGF2, GRIA1, HSPB6, MOCS1, UNC13B, RAB37, RAB17, ZBTB4, LMO3, IL7R, EMP2, RYR2, NEDD4L, VIPR1, ALPL, TSLP, C14orf132, CYB5A, PTCH1, MID1IP1, STARD13, SOX7, NDRG2, BMP6, SYNM, SECISBP2L, HLF, PDGFB, PEAR1, GPD1L, SCUBE2, RBMS2, PRICKLE2, TNFRSF19, PPP1R12B, FAM13C, PSAPL1, NCKAP1L, CALCOCO1, MFNG, EPAS1, PLIN5, KCNK3, ARAP3, ARRB1, MAGI1, THRB, SOX6, KIAA0040, RCAN1, SLC39A8, TLL1, ARC, GFRA1, CTF1, PCYOX1, EPB41L5, TGFBR3, PRX, MS4A7, CD36, DUSP1, EML1, AFF3, SLC24A3, PRTG, GAB2, SLA, DOK7, PMP22, NTN4, VAMP2, SLIT3, ANKRD29, APH1B, CLIC5, IL11RA, KCTD12, GCOM1, PNPLA7, SORBS1, HSD17B13, LIMS2, MTMR10, NOSTRIN, EPHB6, PXMP4, ABCA10, FZD4, CSRNP1, SMAD6, LNX2, CAB39L, HYAL1, ABI3BP, FHDC1, C1orf198, SOSTDC1, DLC1, PFKFB2, ALDH3B1, TPK1, SYNPO2, SRRM4, ID3, DENND3, CYBRD1, EPB41L2, HSPB8, PTPRB, TSPAN7, SNX30, MGLL, SLC47A1, TSPAN12, AGPAT4, LIMD1, THBD, GPRC5A, CCND2, MCC, TLR4, CELF2, PCSK2, TSC22D3, NFASC, MFAP4, CRYM, VTN, GGA2, DPYSL2, CFD, GPRIN2, ALS2CL, SHANK2, AKAP13, RAB11FIP1, PRIMA1

Column: 12885_2021_8462_MOESM8_ESM.xlsx-GESA_KEGG-Unnamed_1
Caption: were Cytokine-cytokine receptor interaction, Jak-STAT signaling pathway and Tyrosine metabolism (Fig. 3c and Table **S8**)  Additional file 8
Genes (127): IL11RA, VAMP2, AQP1, CECR2, GPRIN2, PRIMA1, ABI3BP, PDGFB, SYNM, AFF3, TSC22D3, GGA2, SECISBP2L, LNX2, KIAA0040, SRRM4, EPB41L2, RYR2, PFKFB2, GFRA1, ABLIM1, LIMD1, MAGI3, SOX6, STARD13, CYBRD1, CLIC5, ALS2CL, SPOCK2, VTN, PMP22, ALPL, SCUBE2, APH1B, HSPB6, AKAP13, CTF1, TLL1, EPB41L5, SLA, ARAP3, PSAPL1, CFD, CCND2, PPP1R12B, SHANK2, GAB2, GRIA1, MAGI1, SMAD6, BTG2, SLC39A8, TIMP3, EMP2, SNX30, PCYOX1, ADH1B, PRX, ARC, THBD, IL7R, TSLP, FGF2, NCKAP1L, HSD17B13, MFAP4, PXMP4, GPD1L, NFASC, NEDD4L, PTPRB, PRICKLE2, EPHB6, ID3, TPK1, ZBTB4, FLRT3, MOCS1, C14orf132, TACC1, THRB, ABCA10, SLC24A3, KCTD12, SLIT3, RBMS2, EML1, PTCH1, AGPAT4, CSRNP1, SYNPO2, GPRC5A, RAB17, DUSP1, SLC47A1, FZD4, ENG, CRYM, ALDH3B1, LIMS2, TLR4, PCSK2, RCAN1, MCC, TTC28, SOX7, HYAL1, DOK7, TGFBR3, PNPLA7, CELF2, MAOA, MTMR10, UNC13B, MS4A7, PEAR1, MGLL, TSPAN12, CALCOCO1, FAM13C, PLIN5, TNFRSF19, ATP1B2, NDRG2, CAB39L, NEBL, MFNG
